Gene lists read by software from the paper's tables and supplementary files (Rummagene). Names were converted to human gene symbols, whatever the organism studied; row order is not kept.

Genes (125): AARS1 ABI3BP ACKR3 ACTB ACTN1 AGO1 AHNAK ALG3 ANKRD52 ANKS1A APEX1 APPBP2 APRT ASF1B BAMBI BCAR1 BSG CALD1 CALR CAND1 CAPNS1 CCT3 CD63 CDC27 CFL1 CHERP CITED2 COL1A1 COL1A2 COL3A1 COL6A1 CRIM1 CUL4A CUL4B DDAH1 DDB1 DGKD DUSP14 DYNC1H1 DYNLL2 EEF2 EIF4EBP2 EIF4G1 EIF6 ERBB2 FBN2 FBXO31 FCF1 FHIP2A FN1 FOXP1 GAPDH GNAS GNB1 HECTD1 HERC1 HES1 HIGD2A HMGA1 HNRNPF HNRNPUL1 HSPA5 HSPB1 HSPG2 IARS1 IGF1R ILF2 INSR ITGB1 KDELR1 KRT19 KRT80 LARP1 LRPPRC LTBP1 MED1 MIGA2 MOCOS MSH6 MSN NAV2 NAV3 NDST1 NONO NOP10 NRAS NUCKS1 OPA1 PEG10 PGR PIK3R2 PKD1 PRELID3B PRKAR1A RHOB RPL37 RPN2 S100A11 SEC23B SEMA3C SLC1A5 SLC39A14 SLC3A2 SLC7A5 SNF8 SNRPB SPARC STK24 SUPT16H SYNRG TFF1 TGFBI THBS1 TINAGL1 TRAM2 TRAPPC1 TRIM37 UBE2E1 VAMP3 VPS13D VWF YRDC ZDHHC8 ZFP36L1 ZNF512B
Column: 12885_2023_11532_MOESM1_ESM.docx-0-tRF-19-R118LOJX
Caption: tRF-19-6SM83OJX, tRF-19-R118LOJX, tRF-30-87R8WP9N1EWJ, and tRF-30-PNR8YP9LON4V were analyzed by tRForest and tRFTar database (see Table **SI**)  Supplementary Material 1

Genes (17): ABCA2 ANKRD54 BBX CTC1 DDX17 GFOD1 H2AX HNRNPAB IRS4 MRPL52 NDE1 RPL18 SF1 SLC61A1 TRIP13 TTLL12 YRDC
Column: 12885_2023_11532_MOESM1_ESM.docx-0-tRF-19-6SM83OJX
Caption: tRF-19-6SM83OJX, tRF-19-R118LOJX, tRF-30-87R8WP9N1EWJ, and tRF-30-PNR8YP9LON4V were analyzed by tRForest and tRFTar database (see Table **SI**)  Supplementary Material 1

Genes (91): ADGRG5 AGAP3 ALS2CL AMZ1 ANXA11 ARHGAP32 ARHGEF7 ARMCX4 BET1L BORCS8 BTBD9 C19orf12 CACNA1I CAMK2N2 CAPN14 CCDC159 CDK5R2 CELF2 CEP120 CHRNB4 COTL1 COX6A1 CPT1C DAB2IP DDX49 DIDO1 DLX3 DOT1L EMD EMID1 EPS8L2 FAAP100 FADS2 FCAMR FCHSD1 FOXK1 GPR173 HIC2 IL17REL JPH3 KIAA0513 LIMS3 LMX1B LRRC56 LYRM4 MAP3K3 MTA3 MUC4 MYLK2 MYO1G NATD1 NPRL3 NSMF ORAI2 PAFAH1B2 PDXK PEX26 PFKFB3 PGAP3 PIANP PLEKHA4 POLR1A POM121 POM121C PRKRIP1 PTK7 PWP2 RBM28 RFTN1 SDC3 SH3TC1 SHANK3 SHC2 SLC25A48 SLC29A4 STIM1 TAS1R3 TBC1D26 TFCP2L1 TMEM184A TMEM94 TNRC18 TRIM50 TRPM4 UBE3B VSIG10L VSTM2L ZFPM1 ZNF282 ZNF286A ZNF76
Column: 12885_2023_11532_MOESM1_ESM.docx-0-tRF-30-87R8WP9N1EWJ
Caption: tRF-19-6SM83OJX, tRF-19-R118LOJX, tRF-30-87R8WP9N1EWJ, and tRF-30-PNR8YP9LON4V were analyzed by tRForest and tRFTar database (see Table **SI**)  Supplementary Material 1

Genes (7): CNTNAP1 FCGR2A GORASP2 MECP2 PLA2G2D PLEKHG4 TRIM71
Column: 12885_2023_11532_MOESM1_ESM.docx-0-tRF-30-PNR8YP9LON4V
Caption: tRF-19-6SM83OJX, tRF-19-R118LOJX, tRF-30-87R8WP9N1EWJ, and tRF-30-PNR8YP9LON4V were analyzed by tRForest and tRFTar database (see Table **SI**)  Supplementary Material 1

Genes (10): ASF1B COL1A1 COL1A2 COL3A1 FN1 HSPG2 MSN PLEKHA4 TGFBI THBS1
Column: 12885_2023_11532_MOESM1_ESM.docx-1-tRF_target_genes
Caption: tRF-19-6SM83OJX, tRF-19-R118LOJX, tRF-30-87R8WP9N1EWJ, and tRF-30-PNR8YP9LON4V were analyzed by tRForest and tRFTar database (see Table **SI**)  Supplementary Material 1

Paper: PMC10588164
